Paper: PMC7913596
Gene lists read by software from the paper's tables and supplementary files (Rummagene). Names were converted to human gene symbols, whatever the organism studied; row order is not kept.

Column: ijms-22-01533.nxml--Partners
Caption: of CALM1, INHBA, INPPL1, NT5E, SCD, SDHB and RAB14 were quantified using specific primers (**Table 2**)  Primers used in the expression analyses of Bos taurus genes by RT-qPCRCALM1INHBAINPPL1NT5ESCDSDHBRAB14RPL19
Genes (5): CALM1, NT5E, RAB14, SCD, SDHB
